Source: Rummagene, which extracts columns of genes from supplementary tables. Genes are given as human symbols even where the study used another organism, and not in the table's order.

Genes (12): ARID1A, EP300, ERBB2, LZTR1, MED12, NF1, PIK3CA, PTEN, PTPN11, RRAS2, SMARCA4, TP53
Column: CTM2-15-e70078-s005.docx-3-Gene

Paper: PMC11761363
